Paper: PMC7269838
Source: Rummagene, which extracts columns of genes from supplementary tables. Genes are given as human symbols even where the study used another organism, and not in the table's order.

Column: NIHMS1581347-supplement-1581347_Supp_Tab4-16.xlsx-SupTb14-Supplementary_Table_14
Caption: discovery dataset and found 114 proteins differentially expressed at proteome-wide adjusted p<0.05 (Figure 1A, **Supplementary table 4**)
Genes (320): ABCB10 ABCB9 ABI2 ABL2 ABLIM2 ACTN2 AGAP2 AGFG1 AGK AK5 AKAP1 AKAP5 AKAP9 AKT1S1 AMIGO1 ANLN APBB1 APC ARHGAP32 ARHGAP44 ARHGEF11 ARHGEF9 ARL15 ARL4C ARMCX3 ARNT ARNT2 ASIC1 ATL2 ATP6V1G1 AVL9 BCAR1 BCAS3 BCR BEGAIN BICD1 BIRC2 BNIP3L BRAF BRINP2 BSCL2 BSN BTBD8 C19orf25 C2CD2L CA10 CACNA1A CAMSAP1 CAMSAP2 CASKIN1 CASKIN2 CBR1 CCAR2 CCDC57 CCDC85A CCDC85B CD82 CDC42BPB CDC5L CDKL5 CELF5 CEP170 CERT1 CHCHD6 CHD5 CHRM1 CLINT1 COPS7A CORO1A CPM CPNE4 CRIP2 CSNK1G3 CTBP2 CTNNA3 CTTNBP2 CYB5R2 CYTH2 DAB2IP DBNL DCAF7 DCX DENND1A DLG1 DLG3 DLG4 DLGAP1 DLGAP2 DLGAP3 DMTN DMXL1 DMXL2 DVL1 DYNC1LI1 DYRK1A EFNB2 EFR3B EGLN1 EHBP1 ENDOD1 EPHA5 EPHB2 ERC1 EVI5L EVL EXOC2 EXOC3 EXOC4 EXOC6 EXOC7 EXOC8 FAM110B FARS2 FIP1L1 FMR1 FOXK1 FOXK2 FRY FXR2 GABBR1 GFOD1 GGA1 GLCCI1 GLRB GNAI1 GNB5 GNL1 GOLGA7B GOPC GORASP2 GOSR2 GPHN GPRASP1 GPRIN1 GRIA2 GRIA3 GRIA4 GRIN1 GRIN2A GRIN2B GRIP1 GRK5 GRM7 HDAC11 HECW2 HMG20A HNRNPC HNRNPLL HOMER1 HOMER2 HOOK1 HSPA13 HYOU1 ICA1L IL1RAP IMPACT INPP5E ITPR1 ITSN1 JPH3 JPH4 KATNB1 KCNB1 KCND2 KCND3 KCNJ4 KIAA1217 KIAA1671 KIF21B KIF3A KIF3B LASP1 LINGO1 LMNB1 LMO7 LRFN4 LRRTM1 MACF1 MADD MAEA MAGED1 MAGI1 MAGI2 MAP2 MAP2K4 MAPK8 MAPRE3 MARK1 MARK2 MARK3 MARK4 MFAP1 MIA3 MINK1 MIOS MLF2 MOSPD2 MTUS2 NAV1 NAV3 NBEA NCK2 NDEL1 NECAB1 NEFL NEFM NES NHSL3 NKRF NLGN2 NLGN3 NPTN NRBP1 NTRK2 NUMB OGT OSBPL10 PAG1 PAK6 PDE4D PGAM5 PIANP PIK3C3 PLEKHA5 PLP1 PPFIA2 PPFIA3 PPP1R12A PPP1R13B PPP1R16B PPP1R21 PPP1R9A PPP1R9B PPP2R5C PPP2R5E PPP3CB PPP4R2 PREP PRICKLE2 PRKACB PRKCD PRKRA PRPF19 PRPF8 PSD3 PSIP1 PTPN12 PTPN5 PTPN9 PTPRF PTPRG PTPRS RAB11FIP2 RAB5C RABGAP1L RAMAC RAP1A RAPGEF4 RASAL2 RB1CC1 RBM15B REEP1 REPS1 REV1 RGS20 RIMS1 RNF25 ROGDI RPTOR SAP18 SARM1 SCO1 SEC16A SEPTIN6 SH3BP1 SH3BP5L SH3PXD2A SHANK1 SHFL SHOC2 SIPA1L1 SLC2A12 SLC39A10 SLC7A5 SNRPB2 SNX30 SORBS2 SPATA2 SPRY2 SPTBN2 SRC SRPK1 SRSF1 SRSF3 SSH2 STK24 STRIP2 STRN STRN3 SUN1 SUPV3L1 SYNPO TAMALIN TBC1D22B TDRKH TENM3 TESPA1 THY1 TMEM178B TMEM41B TOMM20 TRAF2 TRIM23 TRIM32 TRIM46 TUBB4A UBE2V1 UBXN7 USP32 VAMP4

Column: NIHMS1581347-supplement-1581347_Supp_Tab4-16.xlsx-SupTb14-Unnamed_1
Caption: discovery dataset and found 114 proteins differentially expressed at proteome-wide adjusted p<0.05 (Figure 1A, **Supplementary table 4**)
Genes (337): ABL2 APC ARHGAP32 BCAR1 BLTP3A BRAF BRINP3 BTBD8 CALCOCO1 CASKIN1 CASKIN2 CCDC85B CD82 CDC5L CEP170 CEP170B CLINT1 CNNM4 CPM CPNE4 CTBP2 CTNNA3 CYTH2 DBNL DCAF7 DENND1A DLG1 DLG3 DLG4 DLGAP1 DLGAP2 DLGAP3 DYNC1LI1 DYNC1LI2 DYRK1A EPHA5 EPHB1 EPHB2 EPHB3 EVL EXOC2 EXOC3 EXOC4 EXOC6 EXOC7 EXOC8 FAM110B FMR1 FOXK1 FOXK2 FXR2 FXYD6 GABBR2 GABRB3 GABRG2 GFOD1 GGA1 GLCCI1 GNAI1 GNB5 GNG5 GOPC GPHN GPRASP1 GRIA2 GRIA3 GRIA4 GRIN2A GRIN2B GRIN3A GRIP1 GRK5 GRK6 GRM2 GRM7 GUCY1A2 HECW2 HMG20A HNRNPC HNRNPLL HOMER1 HOMER2 HOOK1 HTR2A HYOU1 IGSF21 IMPACT INPP5E ITPR1 ITSN1 JAKMIP1 JPH4 KCNB2 KCND2 KCNIP1 KCNJ4 KHDRBS2 KIAA1217 KIAA1671 KIF3A KIF3B LARP4B LASP1 LIN7B LINGO2 LMNB1 LMO7 LRFN4 LRRC7 LRRTM1 MACF1 MADD MAEA MAGED1 MAGI1 MAP2 MAP2K4 MAPK8 MAPRE3 MARK1 MARK2 MARK3 MARK4 MIA3 MIOS MLF2 MLIP MTFR1L MTUS2 NAV1 NAV3 NCEH1 NCK2 NCOR1 NDEL1 NECAB2 NEFL NEFM NES NHP2 NHSL3 NLGN2 NLGN3 NLGN4X NOL4 NRBP1 NRCAM NRXN2 NRXN3 NTRK2 NUMB NUMBL NYAP2 OGT OSBPL10 PAG1 PCDH10 PCDHAC1 PCDHAC2 PDE4D PGAM5 PHIP PICK1 PID1 PIK3C3 PIK3R4 PITPNM2 PJA1 PLEKHA5 PLEKHA6 PLEKHM2 PLXND1 PPFIA2 PPFIA3 PPP1R12A PPP1R13B PPP1R16B PPP1R21 PPP1R7 PPP1R9B PPP2R5C PPP2R5E PPP3CB PPP3CC PREP PRICKLE2 PRKACB PRKCD PRKRA PRPF19 PRPF6 PRPF8 PRRC2A PSD PSIP1 PTPN12 PTPN5 PTPRF PTPRG PTPRS QDPR RAB11FIP2 RAB5C RABGAP1L RALGAPB RAMAC RAP1A RAPGEF1 RAPGEF4 RASAL2 RB1CC1 RBM12 RBM15B RBM17 RBSN RDH14 REEP2 REPS1 RFTN1 RGS12 RGS20 RGS7 RIMBP2 RIMS1 ROBO2 ROCK2 ROGDI RPTOR RSPRY1 RTN3 SAP130 SAP18 SARM1 SART3 SATB2 SCAI SCO1 SEC16A SEPTIN6 SGIP1 SH2D3C SH3BP1 SH3BP5L SH3PXD2A SHANK1 SHANK2 SHANK3 SHC3 SHOC2 SIPA1L1 SLC2A12 SLC39A10 SLC7A5 SMAP1 SMAP2 SMPD3 SNRPB2 SNX4 SORBS2 SPAG9 SPRY2 SPTBN2 SRC SRCIN1 SRGAP3 SRPK1 SRSF1 SRSF12 SRSF3 SSH2 SSX2IP STK24 STMN2 STRIP2 STRN STRN3 STRN4 SUB1 SUN1 SUPV3L1 SYNE1 SYNGAP1 SYNPO SYT3 TAMALIN TANC2 TBC1D22B TBC1D24 TBC1D7 TBCK TCF20 TESPA1 TIMM10B TIMM9 TIPRL TLN2 TMEM41B TMOD1 TNR TOMM20 TOMM40 TPR TRAF2 TRAP1 TRIM23 TRIM32 TRIM46 TRIO TSC22D2 TTBK1 U2SURP UBE2E2 UBE2V1 UBL4A UBXN7 UNC13A USP32 USP6 VAMP4 VMA21 VPS13A VPS52 VTI1B WASF3 WDR26 WDR7 WIPF2 XRCC6 YLPM1 YME1L1 YWHAG ZC2HC1A ZC2HC1C ZDHHC5 ZNF346 ZNF512B ZNRF2

Column: NIHMS1581347-supplement-1581347_Supp_Tab4-16.xlsx-SupTb15-Supplementary_Table_15
Caption: discovery dataset and found 114 proteins differentially expressed at proteome-wide adjusted p<0.05 (Figure 1A, **Supplementary table 4**)
Genes (391): ABCB10 ABI2 ABL2 ABLIM2 ACTN2 AGAP2 AGFG1 AGK AK5 AKAP5 AKAP9 AKT1S1 AMIGO1 ANLN APBB1 APC ARHGAP32 ARHGAP44 ARHGEF11 ARHGEF9 ARL15 ARL4C ARMCX3 ARNT ARNT2 ASIC1 ATL2 ATP6V1G1 AVL9 BCAR1 BCAS3 BCR BEGAIN BICD1 BIRC2 BLTP3A BNIP3L BRAF BRINP2 BRINP3 BSCL2 BSN BTBD8 C19orf25 C2CD2L CA10 CACNA1A CALCOCO1 CAMSAP1 CAMSAP2 CASKIN1 CBR1 CCDC85A CCDC85B CDC42BPB CDKL5 CELF5 CEP170 CEP170B CERT1 CHCHD6 CHD5 CHRM1 CLINT1 CNNM4 COPS7A CORO1A CPM CPNE4 CRIP2 CSNK1G3 CTBP2 CTTNBP2 CYB5R2 CYTH2 DAB2IP DBNL DCAF7 DCX DENND1A DLG1 DLG3 DLG4 DLGAP1 DLGAP2 DLGAP3 DMTN DMXL1 DMXL2 DVL1 DYNC1LI1 DYRK1A EFNB2 EFR3B EGLN1 EHBP1 ENDOD1 EPHA5 EPHB2 EPHB3 EVI5L EVL EXOC2 EXOC3 EXOC4 EXOC6 EXOC7 EXOC8 FAM110B FARS2 FMR1 FOXK1 FOXK2 FRY FXYD6 GABBR1 GABBR2 GABRB3 GABRG2 GFOD1 GGA1 GLCCI1 GLRB GNAI1 GNB5 GNL1 GOLGA7B GOPC GORASP2 GOSR2 GPHN GPRASP1 GRIA2 GRIA3 GRIA4 GRIN1 GRIN2A GRIN2B GRIN3A GRIP1 GRK5 GRK6 GRM2 GRM7 GUCY1A2 HECW2 HOMER1 HOMER2 HOOK1 HSPA13 HTR2A HYOU1 ICA1L IGSF21 IL1RAP IMPACT INPP5E ITPR1 JAKMIP1 JPH3 JPH4 KATNB1 KCNB1 KCNB2 KCND2 KCNIP1 KCNJ4 KHDRBS2 KIAA1671 KIF21B KIF3A KIF3B LARP4B LASP1 LIN7B LINGO1 LINGO2 LMO7 LRFN4 LRRC7 LRRTM1 MACF1 MADD MAEA MAGI1 MAGI2 MAP2 MAP2K4 MAPK8 MAPRE3 MARK1 MARK2 MARK3 MARK4 MIA3 MINK1 MLF2 MLIP MTFR1L MTUS2 NAV1 NAV3 NBEA NCEH1 NCK2 NCOR1 NDEL1 NECAB1 NECAB2 NEFL NEFM NHSL3 NLGN2 NLGN3 NLGN4X NOL4 NPTN NRBP1 NRCAM NRXN2 NRXN3 NTRK2 NUMB NUMBL NYAP2 OGT OSBPL10 PAG1 PAK6 PCDH10 PCDHAC1 PCDHAC2 PDE4D PGAM5 PIANP PICK1 PID1 PIK3C3 PIK3R4 PITPNM2 PJA1 PLEKHA5 PLEKHA6 PLEKHM2 PLXND1 PPFIA2 PPFIA3 PPP1R13B PPP1R16B PPP1R21 PPP1R7 PPP1R9A PPP1R9B PPP2R5C PPP2R5E PPP3CB PPP3CC PREP PRICKLE2 PRKCD PRKRA PRRC2A PSD PTPN5 PTPN9 PTPRF PTPRG PTPRS QDPR RAB11FIP2 RAB5C RABGAP1L RALGAPB RAPGEF1 RAPGEF4 RASAL2 RBM15B RDH14 REEP1 REEP2 REPS1 REV1 RFTN1 RGS12 RGS20 RGS7 RIMBP2 RIMS1 RNF25 ROBO2 ROCK2 ROGDI RPTOR RSPRY1 RTN3 SARM1 SATB2 SCAI SCO1 SEC16A SEPTIN6 SGIP1 SH2D3C SH3BP1 SH3BP5L SH3PXD2A SHANK1 SHANK2 SHANK3 SHFL SHOC2 SIPA1L1 SLC2A12 SLC39A10 SLC7A5 SMAP1 SMAP2 SMPD3 SNX30 SNX4 SORBS2 SPRY2 SPTBN2 SRCIN1 SRGAP3 SRPK1 SRSF12 SSH2 SSX2IP STK24 STMN2 STRIP2 STRN STRN3 STRN4 SUB1 SUPV3L1 SYNE1 SYNGAP1 SYNPO SYT3 TAMALIN TANC2 TBC1D22B TBC1D24 TBC1D7 TBCK TCF20 TDRKH TENM3 TESPA1 THY1 TIMM10B TIPRL TLN2 TMEM178B TMEM41B TMOD1 TNR TOMM20 TOMM40 TRAF2 TRAP1 TRIM23 TRIM32 TRIM46 TRIO TSC22D2 TTBK1 TUBB4A UBE2E2 UBE2V1 UBL4A UNC13A USP32 USP6 VAMP4 VMA21 VPS13A VPS52 VTI1B WASF3 WDR26 WDR7 WIPF2 YWHAG ZC2HC1A ZC2HC1C ZDHHC5 ZNF346 ZNRF2
